Paper: PMC3887021
Gene lists read by software from the paper's tables and supplementary files (Rummagene). Names were converted to human gene symbols, whatever the organism studied; row order is not kept.

Column: pone.0085233.s009.pdf-0-Symbol
Caption: with a high impact. These high-impact SNPs affected 47 genes (45 well characterized). In **Table S1**  45 well characterized genes that were affected by a high-impact SNP. Effect Types: 1: Stop gained; 2: Splice site acceptor; 3: Splice site donor; 4: Stop lost; 5: Start lost.(PDF)  Click here for additional data file
Genes (18): DEFB108B, CLTCL1, GIMAP6, DST, ANKRD35, CES1, ABCA9, COQ8A, HSPBAP1, HTR2C, MROH2B, FRG1, CDC27, CAD, DPRX, CAST, VCF2, FRG2C

Column: pone.0085233.s009.pdf-1-Unnamed_0
Genes (21): TECTA, KBTBD3, QRSL1, PPP2R2B, MARF1, NUP153, TRIP12, ZNF778, KMT2C, KRTAP2-2, OR8U8, NBPF15, MYT1, SAFB2, TBCK, TFAP2B, PROSER1, SAXO4, NBPF1, PCNT, XIAP

Column: pone.0085233.s012.pdf-1-CDC27
Caption: latter involved 27 diseases, most notably due to HTR2C. These results are summarized in **Table S4**  Biological Function categories known to involve 45 well characterized genes that were affected by a high-impact SNP. (PDF)  Click here for additional data file
Genes (5): TFAP2B, PCNT, DST, XIAP, CAST

Column: pone.0085233.s012.pdf-2-CAST
Genes (9): PPP2R2B, NUP153, PCNT, HTR2C, TFAP2B, CAST, DST, TECTA, XIAP

Column: pone.0085233.s012.pdf-3-CAST
Genes (7): XIAP, TFAP2B, DST, TECTA, MYT1, CAST, PCNT

Column: pone.0085233.s012.pdf-4-CAST_PCNT_T_FAP2B
Genes (7): DST, PCNT, HTR2C, XIAP, CES1, CAST, TFAP2B

Column: pone.0085233.s012.pdf-5-PPP2R2B
Genes (7): CES1, TECTA, CAST, HTR2C, XIAP, COQ8A, PCNT

Column: pone.0085233.s012.pdf-6-CAST
Genes (12): CES1, TFAP2B, PPP2R2B, DST, TECTA, CAST, COQ8A, KMT2C, XIAP, CAD, HTR2C, PCNT

Column: pone.0085233.s012.pdf-7-CAST
Genes (6): XIAP, CAST, HTR2C, KMT2C, TFAP2B, TECTA

Column: pone.0085233.s012.pdf-8-CAST
Genes (7): CAST, XIAP, TFAP2B, PPP2R2B, PCNT, CAD, HTR2C

Column: pone.0085233.s012.pdf-9-CAST
Genes (8): DST, CES1, CAST, CAD, TFAP2B, XIAP, HTR2C, KMT2C

Column: pone.0085233.s010.pdf-0-Unnamed_1
Caption: of the 20 indels used for validation and utilized forward and reverse primers in **Table S2**  20 predicted indels used for validation by Sanger Sequencing (V: Validated NV: Not Validated). (PDF)  Click here for additional data file
Genes (16): DCHS2, MUC4, OR5P2, KLRF1, CCDC180, ARK2N, USP40, ATRNL1, ZNF714, ZNF717, SYNJ1, PRUNE2, RBIS, OR4L1, RETNLB, SETBP1
